Paper: PMC6697820
Source: Rummagene, which extracts columns of genes from supplementary tables. Genes are given as human symbols even where the study used another organism, and not in the table's order.

Column: pnas.1904108116.sd06.xlsx-Top_mRNAde-lncRNAde_pairs-mRNA_Gene_Name; pnas.1904108116.sd06.xlsx-mRNA_info-mRNA_Gene_Name
Genes (18): DACH1, IER5L, TLNRD1, OSGIN2, CCL2, TCIM, HES1, RIPK2, CCL13, CLEC14A, CCL8, F3, BARD1, SMAD3, CCL7, CAV2, IL15, NR2F2

Column: pnas.1904108116.sd07.xlsx-RNA-IP_Results-Unnamed_3
Genes (41): DKC1, FAM120A, BMS1, CRTC1, ATP13A3, EIF2S1, IGF2BP2, HNRNPU, EIF3I, RPL24, FAU, PABPC1, IGF2BP3, HNRNPA3, POP1, CHD4, GTPBP4, MTA2, HNRNPA1, DHX9, BRCC3, CFAP251, RPS16, DCD, CSDE1, SF3B2, HSPD1, GJA8, PAX8, HDLBP, U2AF1, NUCLEOLIN, HNRNPA0, EIF3B, EIF2S2, HSPA2, EIF2S3, LSG1, MIDEAS, IGF2BP1, SSB

Column: pnas.1904108116.sd02.xlsx-mRNA-_IL1B_de_4hr-mRNA_Gene_Name
Genes (676): STAC, ELK3, OSGEPL1, CASP1, ZNF395, TNFRSF11B, SMPDL3A, ADAM17, LYL1, OAS2, RGMB, TMEM120A, KBTBD3, SLC16A5, FTHL17, OGFRL1, CLEC4E, UCN, DNM2, PRRC1, DACH1, C3, TLE5, ITGA2, CTDSP1, LAMP3, CCL2, ELP5, HSD17B2, RFC4, DSN1, MCMBP, HEXIM2, HELT, CDO1, CSAG3, PPP2R5A, RHOH, XBP1, B3GALT5, CD79B, ACHE, ABCG2, PCDH1, CCDC121, IL1B, USP18, TSC22D3, RGCC, CEP19, NFIB, GLRB, SLC12A5, SIPA1L2, DRC11, GTF2A1L, ARHGAP29, MEIS2, SULF1, HOXA9, GFOD1, NUDT6, LARP1B, CA8, TXNRD3, ITPR1, HERPUD1, CXCL2, ZNF436, KCNA10, VEGFC, ALKBH4, PDE9A, GPRASP2, SNN, SMIM3, IL25, HFE, RUNX1T1, KIF3C, CITED4, PFN3, RGS2, COXFA4L3, C1QTNF1, CBR3, HOXB5, RNF125, CCL4, NABP1, SVEP1, VCAM1, NSUN5, CD69, ADAM2, ZNF366, PTX3, HNRNPUL1, FILIP1L, CCL7, PALMD, SMARCA2, TEF, ZNF577, RNF175, TSHZ1, AKR1C2, MT2A, UGCG, OAS1, PTPN4, CLEC14A, ANKRD35, TIMM17A, JMJD6, CDKN2B, CCNL1, ZNF280A, AFF3, NFKB1, CLIC4, TGM6, ZNF467, ASB16, CFAP161, BCL2A1, CD163L1, SOD2, SPRY1, PRG2, CXCL11, LAMC2, LRTM3, MSX1, ZNF443, TIGD2, F3, AQP5, PKD2L1, GABRR2, ZNF573, ARHGAP22, HOXA2, IL33R, RASGRP1, NFKBIA, RSAD2, S100A3, ITPRID2, SULT1C4, MAGI1, MYLIP, CCL20, CCL17, HOPX, EFNA1, MAML2, HES4, ZNF521, SLC30A7, SACK1D, C6orf58, ARMCX2, FXYD2, SORBS2, BCL2L11, IFITM1, GCH1, AMIGO3, MT3, ABHD6, PSEN2, ZNF444, DUS1L, NCLN, FAM78A, CNKSR3, FCGR2C, OR10W1, CCL1, LMCD1, MAP3K5, SLC12A2, ZMAT1, C21orf91, NFKB2, ZFP69, SELPLG, PROM1, NXN, DNAAF1, NUAK1, RNF8, SAA1, TRIM22, PCGF5, KCNMB4, PEX11A, SHB, PDLIM4, IER3, CALHM2, GALNT3, PPP2R2B, IRAG2, MFHAS1, LIMK2, LCN2, STARD10, ASH2L, TMED7-TICAM2, ARL9, KIF13A, KYNU, E2F5, GADD45A, TCEANC2, ARMCX3, NRARP, CDV3, PIK3IP1, MT1E, MECOM, SLC18A1, ITGAV, BAZ1A, GCNT1, CD38, ABI3, IL32, CTDSPL, DCLRE1A, IER5, DRAM1, FST, GATA1, MLYCD, DOCK2, SRGAP2, CCRL2, PLPP3, MAP3K7CL, ZFP2, IRF2BPL, KLHDC8B, HNRNPA1L2, NINJ1, LACC1, EPCAM, VPS13C, AVPI1, SLC2A6, COL8A1, P2RY1, BACH1, MAPK6, GSDMA, MCM9, NEXN, CDC42EP2, ATP13A5, TNFRSF10B, IGFBP4, FIGLA, PTP4A3, MTSS1, RTP3, GFPT2, MMP20, CCN2, FZD2, TMEM204, DAPK2, RBBP6, BCL6B, FOXL2, TRAF1, CCL8, IKBKE, BARD1, IFIH1, HESX1, GIMAP1, GKAP1, ARL4A, RARRES1, ZNF30, SPAG1, KCNK1, RC3H1, IL15RA, DHX58, SELENOP, PTGFR, RPS6KA2, CMA1, MOGS, DPYSL2, ADD1, PRR23B, GIMAP7, OASL, SPDYA, COQ10A, RAB40A, NLRP3, CTSS, HS3ST1, CSH2, PARP8, CNTNAP3B, RNF24, THSD1, PLEKHG1, KCNN2, TMEM35A, ABCA1, CEACAM21, ZC3HAV1, H2BC21, SPEF2, TRAM1L1, GPX6, LMO7, SAXO6, SDC4, LYPD6, EGLN3, PITPNB, CCDC8, TDRP, TUBB2A, GBP3, TNIP3, TMEM39A, MEIS1, YBX3, PITPNC1, MCTP1, PTCD2, DNAJB6, IER5L, MAB21L1, HTR1B, KCNJ15, YPEL3, DYSF, COTL1, PHLDA1, RPA4, TAPBP, EBI3, ZNF396, UBD, CC2D2B, E2F2, BRD4, DENND2B, SCUBE2, OPTN, CASP8, HGF, ITGA5, ZMYND8, FAS, DDAH1, DTX3L, KIAA1217, PRRX1, SOX18, COL18A1, HLA-F, NBN, JUN, TCIM, SPRY2, SENP5, SESN3, GIMAP5, DNAAF4, TMEM44, EGFL6, EVA1A, HMOX1, TMEM217, SLC41A2, CXorf38, YRDC, NFE2L3, ATG4C, CD274, TNFRSF4, SLC22A4, TANK, LPAR6, ZBTB16, FHL2, NFIA, SPINK5, CXCL8, CXCL10, EFNA2, SERPINB8, FBLIM1, PURB, MRPS11, RAPH1, SETDB2, LNX1, CDK6, TLNRD1, PRRG4, LRRC17, MAP2K6, CDKL4, STYK1, SPAG9, NRP2, CSF2, PLA2G4C, ATP13A2, CYP1A1, HLA-DOB, DCLK3, TMEM25, SPI1, HSBP1L1, KLF4, BANK1, PURG, IL18R1, ARSL, SMAD3, DLL4, MAP3K8, CSF3, RAD51C, POLG2, GXYLT2, GPR19, C1S, VANGL1, HTR1D, ASCL2, RDH13, PDE1A, ZNF571, FUT8, FAM110C, SLFN5, LOX, PANX1, ASIC2, NFKBIE, ORAI1, GBP2, HINT3, DIPK2A, N4BP1, DPRX, G0S2, BLZF1, IRAK1BP1, B4GALT7, SLC25A28, ITGB8, CDC42EP3, TMEM17, PDLIM3, CMKLR2, B4GALT5, NLRP12, LRRC59, ISG20, BIRC3, ZNF540, DNMT3B, SLC15A3, TMEM273, IDO1, ERN1, ZNF841, PINLYP, GLIPR1, ARIH1, HYCC1, CFB, P2RX4, TLCD1, TSPEAR, ARID5B, CDON, DMRTA1, NOD2, CXCR5, TLE1, B4GALT1, MPZL2, C1orf198, KCNN3, MGME1, CDKN2C, TIFA, GALR2, SAV1, SAA2, TAS2R39, LST1, ARFGAP3, APOBEC3G, CES5A, MEDAG, SLC7A2, CLRN3, CD2AP, GLP2R, PATL1, CROT, OSGIN2, PNPLA2, FNDC3B, NAGS, ZNF214, SAT1, RAB3IP, RAMP3, ZDHHC15, ZNF860, TNNT2, NEDD1, ADAM18, FTH1, MAGEE1, SPIN4, NEDD4L, LRRFIP1, HOXA5, KAT2B, IFI35, TRIM56, TNFAIP1, NAV2, LIMS2, NOSTRIN, SGPL1, TMEM171, SLC8A3, ROBO1, DNAJA1, UBL4A, CXCL1, MINPP1, CREM, ST3GAL5, PSMB9, FAM117B, NUFIP2, GPR107, PI3, VPS37A, UBASH3B, NR2F2, APOL3, E2F7, CD40, FAM124B, SOBP, SMARCA4, AMPD1, USP51, PRKACB, CCL4L1, ASPNAT, CYLD, CARS2, LMO4, HSD17B12, PPP1CB, ARHGEF1, CLDN3, BTG3, IL26, TDRD6, SLC7A11, CAV2, NNMT, KLHL4, ZNF385D, PKIG, RAB12, LPCAT1, IL15, IL12A, TRIM45, SELENOS, PRKCH, KIRREL2, PRR5L, MMP10, RIPK2, RAB27A, CDY2B, RUNX1, CFLAR, MTIF2, PEX11G, OR4C12, TMC7, TNFAIP6, MYZAP, HES1, QRICH2, MCL1, NIBAN1, EPSTI1, SOWAHD, ARL5B, GPR141, CD47, TMEM170A, CEP162, PREX2, EID3, RBP5, NMRK1, HOXD8, ANKLE2, VCPIP1, WTAP, NFIL3, CSF1, SLC2A1, CCL13, TXLNB, TRAF3, JAM2, NUB1, C3orf52, CXCL6, ABLIM1, SEMA3C, ANKRD18B, ALX1, SPTY2D1, DEFB114, PON3, STX3, CH25H, FIRRM, CLEC2D, TNIK, GABPB1, PABIR3, NCF4, HSFX1, TECRL, CEBPD, DCUN1D3, NOX4, BATF, S1PR4, DENND2D, JUNB, SPDYE6, LARP6, DBI, MT1B, NRIP1, CMTR2, TSPAN12, ZFYVE19, KCNK9, ARID3B, CD44, CD8B, HSPA1A

Column: pnas.1904108116.sd02.xlsx-mRNA-_IL1B_de_24hr-mRNA_Gene_Name
Genes (727): RNF24, GK2, SIPA1L2, HCRTR1, ISG15, EFNA2, JAM2, PALMD, GBP5, C1QTNF1, TMEM217, BRPF3, SYNC, FAM78A, SNTB1, PDLIM4, CCL23, CXCL6, SLC39A6, PPP2R1B, ZNF467, STAMBPL1, GXYLT2, CSF3, GCH1, LST1, PIMREG, PCSK6, SPATA9, AQP5, RNF175, PRRG4, JUNB, RNF125, CD44, BIRC3, ADAMTS18, SLC12A2, TNFRSF11B, MX1, COXFA4L3, LRRTM3, SMIM3, CA4, ACKR3, PITPNC1, NUPR1, ZNF385D, MPZL1, VEGFC, IL11RA, RGS2, APOD, IL1B, CALHM6, LTA4H, RGS16, LMOD2, ITGB8, PKD2L1, ACSL3, H2AC19, AREG, EMP2, CDKN2C, SLC12A5, SCOC, CCSER1, MSMP, THRA, LPXN, CCL20, P4HA2, RUNDC3B, PSME2, PLSCR1, MAP9, NUAK1, CALML4, ACOT4, TCEA3, TIFA, PTHLH, MRGPRX3, TLCD1, COQ10A, ACHE, DBI, PLK1, IRAG2, TMEM233, CBR3, FAM91A1, NEXN, POSTN, HSD17B2, GATA1, SYNE2, SLC22A4, IKZF3, BCL2A1, UGT2A1, SNCA, IL23A, PHACTR1, PPP1R3G, MIF4GD, OSGIN2, CALHM2, USP51, DACH1, CD109, C6orf58, FMO5, HSPA1A, GIPC2, PDE1C, DENND11, FBXO32, NFKB1, FNDC3B, PXDN, RELN, TUSC3, IFIT1, AMT, DCLK3, AMY1C, GAMT, NAXE, IGFBP4, GTF2A1L, TMEM237, PDCD1LG2, ATP13A2, HVCN1, PBK, GCNT1, VWA5A, DCN, SAA1, NSMAF, HOPX, SERPINA5, ROBO1, NAV3, TTC29, ENKUR, MEOX2, APOE, NR1H3, NCF2, PLAC8, LMAN1, IFI35, TCEA2, CMTM7, RAPGEF4, PDLIM3, IQCK, TMEM120A, BATF, BFSP1, MTMR10, TNFAIP8, NEIL3, GPR137, CYB5R2, TBXAS1, SNAP25, FBXL13, MMP10, RND1, TRAF1, GCHFR, MECOM, COL8A1, CCL17, AFF3, AIF1, FAM149A, F13A1, ITGAV, ALDH1A1, CENPM, PHOSPHO1, IFI44, PSEN2, RGS12, OGFRL1, OASL, LRRC37A3, BANK1, SLFN5, ZC3H12C, GLIPR1, SLC7A11, CCNA2, HES1, LAYN, COL13A1, TLE5, ADAM18, GIMAP4, QPCT, EXOC3L1, NBN, PARD6A, UCP3, PCDHGB7, OCIAD2, SLC2A6, AGTRAP, SULT1B1, CHST15, S100A10, IGFBP6, IGFBP2, FOXL2, CAPN2, CTSC, MRAP2, TPD52, CEACAM1, GSTO2, KLRG1, SYTL2, H3C8, KIRREL2, CROT, CEBPD, PPP1R14A, RIMBP3C, CFB, MPZL2, MMP19, HES6, CRHBP, MFSD12, RRM2, ADORA2A, DDB2, CXCL16, RPRML, STMN3, CHRDL2, PF4V1, CLDN3, CDCA3, TNIP3, SAMD12, IRAK3, RIPK2, ENPP2, TMEM106C, TACC3, KLHL3, GSTM2, MOGS, LAG3, SPOCK3, PLAUR, C21orf91, HMGB2, TCN2, CHRNA1, PARP8, ERICH5, GPSM2, TPD52L1, CARS2, EFS, CLEC12B, RPS6KA2, RAC3, CENPA, SMARCA4, HMGN3, YPEL1, TGM6, EMCN, CLEC10A, CLYBL, HYCC1, ASH2L, CHRFAM7A, LYNX1, IL18R1, CLU, CYP1A1, CIMAP3, HOXD4, SLC7A2, ARSJ, DLL4, ADM5, CES5A, RIPOR1, SORBS2, DNAJA1, PLA2G4C, P2RX4, NABP1, ENTPD1, MT2A, KIF2C, AHNAK, MAP2, SULF1, IFI27, PDE1A, CMA1, WNK4, SOD2, CC2D2B, KIF3C, DENND2D, TYMS, ZNF366, MTMR11, DUS1L, GBP2, RAI14, CCL13, BPGM, CMBL, NFKB2, LMCD1, EBI3, TLR2, GFOD1, ERAP1, TANK, COX7A2, OAS2, NMU, FTH1, ERLN, GK, CTSK, ANP32D, GKAP1, SMARCA2, CLEC7A, IL12A, NXN, TLR5, RDM1, CYP3A4, FERMT3, SLAIN1, PSMB10, GDPD1, TYMP, STAP2, PINLYP, FILIP1, CCL7, SOX18, TLE2, SCARA3, ASIC2, TCIM, MCTP1, CCNB2, CTSS, TRAF3, SPAG1, MMP20, LGALS9, IDO1, CERS1, SPAG6, ASPNAT, SLC30A7, KLHL17, TDRD6, VGLL4, ACSM2A, LOX, ST3GAL5, CA8, KYNU, IRX6, PPP2R5A, CDC25C, KAT2B, SPINT2, GHRL, OPTN, TTC39B, NLRP12, AK5, SOCS2, TOP2A, TRIM45, CETP, PRC1, SELPLG, NRCAM, GSTM4, KCNE3, APOB, MIXL1, BCAP29, CCRL2, PSMB9, ANKRD22, DAAM1, CCL15, TRIM22, LUM, TNFAIP6, KLHL5, BAIAP2L1, MACROD1, GLB1L2, GFPT2, RNASE1, ADHFE1, HPCAL1, RCAN1, CFAP161, CCL3L1, ADGRG6, RAMP2, NMRK1, HIC1, DGKE, FBXO5, GBP3, IFIT3, PCDH10, SELENOM, G6PC2, LARP6, IRF1, FNBP1, PLEKHO1, MED22, OIP5, RTP3, HLA-B, BRI3, FXYD2, CD36, UBE2C, RSAD2, UST, SLC25A27, MT3, S100A3, CCL4L1, VIT, MAGI1, LCN2, TMEM25, NEK2, HNRNPUL1, TSPEAR, RARRES1, ANKRD29, SAMSN1, AMY2B, CCL2, HLA-F, TOPORS, ZNF395, IFI44L, PROM1, ABCF2, PLP2, NIBAN1, ABCG2, GAB1, LYN, CNKSR3, CLEC14A, CITED4, DENND2B, PCDHA10, C11orf96, SAA2, CXCL2, GIMAP5, RUNX1T1, NFIB, BEST4, RAMP3, VCAM1, ELP5, CCL3L3, STATH, AIF1L, SACK1D, IL33R, HELT, KIF20A, APOL3, HTATIP2, GADD45A, NLRP3, CAVIN2, OAS1, CD47, B4GALT7, GSDMA, ANTXR2, GOLT1B, HIVEP2, BAZ1A, RFK, SCN9A, RNFT2, TMEM171, STAC, ACSM2B, NFE2L3, SPPL2A, EPCAM, ACE, LMNA, TRIOBP, OR51V1, BST2, SMPDL3B, MSC, ELMOD1, ZNF267, GYPC, PPP1R1A, ALOX5AP, PTPRK, EPSTI1, SIRPB2, CXCL11, UVRAG, GBP1, S1PR4, TNNT2, SYT14, SLC8A3, PHOX2A, RASA4, MAP2K6, CYLD, TMEM240, LRCOL1, PIPOX, MGARP, DRAM1, PTMS, PCLAF, CD34, TFPI2, E2F2, CNTNAP3B, VIP, RALA, PIR, CXorf51A, RUNX1, C1orf21, IFIH1, NEDD4, CSH2, DCUN1D3, PF4, KRT7, CXCL10, DAW1, NOD2, UBE2L6, MOBP, INA, CPNE2, C19orf38, TPBG, SPSB1, PANX1, ISG20, NFKBIA, ARMCX2, KIFC3, LAMP3, SPIN4, CXCL8, VMP1, FOLH1, GABRE, GIMAP1, LAMC2, PTGS2, SPC25, STARD10, CCL14, WTAP, KCNC4, STOX1, CLIC4, SDC4, TAPBP, SEMA6D, ID2, CLDN1, SLC15A3, TMEM273, CSF2, C19orf73, SHMT1, ULBP2, MAP3K14, SELL, CXCL14, ID4, CDH11, FCRL6, BTG3, PTPRB, CTDSPL, MARCKSL1, BCL6, ABCA6, CNIH3, HSPA6, CGAS, EEF2K, CFLAR, MT1X, CD74, CXCL1, NOSTRIN, PKHD1L1, IKBKE, FCGR2C, ENPP4, FAP, SRF, CCN2, LMO7, OR10W1, GAB3, DDIAS, AKIP1, HCFC1R1, MYO7A, A2M, ADIRF, ALDH6A1, IFNB1, CREG2, PRXL2A, MYO1B, HSD17B8, CAVIN1, GABBR2, PLXNA4, MT1B, MYLK, KCNAB3, ANP32A, FOXO1, ADAMTS9, MAB21L1, NCF4, MAML2, RHOH, UBD, CAT, ADA, INSYN1, ETV7, MT1E, IL15RA, MAP3K8, MYZAP, KCNN2, KIAA1217, COL18A1, TPM4, KRT19, PCDH1, CTXN2, CXCR5, ADCK2, CSAG3, SESN3, ADD3, TSHZ1, SLC26A9, KIF13A, SYNDIG1L, GLS, ANGPT2, GALNT18, RASGRP3, MSLN, SH2D2A, NNMT, LRTM3, NFKBIE, GPD1L, ASCL2, TNFRSF4, MYBBP1A, RTP4, CTNNAL1, IL32, GIMAP7, PRRT4, C19orf33, PLK2, CSF1, MS4A7, AMY2A, CASP1, SYNPO2, HS3ST1, LYPD6, ST3GAL6, FBXO6, TMEM156, BUB1, RAC2, G0S2, IFI6, ACAT2
